Gene lists read by software from the paper's tables and supplementary files (Rummagene). Names were converted to human gene symbols, whatever the organism studied; row order is not kept.

Genes (707): A1BG, A2M, AADAC, AAMP, ABCC3, ABCF1, ACSM2A, ACSM2B, ACTB, ADGRG6, ADH1B, ADH1C, ADIRF, AGR2, AGT, AGXT, AHSG, AKR7A3, ALB, ALDH1A1, ALDH1L1, ALDOA, ALDOB, AMBP, AMPH, ANAPC15, ANG, ANGPT4, ANGPTL3, ANPEP, ANXA13, AP2M1, AP2S1, AP3D1, APCS, APOA2, APOA5, APOB, APOC1, APOC2, APOC3, APOE, APOH, APOM, APRT, AQP9, ARG1, ARHGDIB, ARLN, ARPC2, ASAH1, ASCL1, ASGR1, ASGR2, ASL, ASPH, ASS1, ATF4, ATOX1, ATP1B1, ATP1B3, ATP5F1A, ATP5F1B, ATP5F1C, ATP5F1D, ATP5IF1, ATP5MC3, ATP5ME, ATP5MF, ATP5MG, ATP5MJ, ATP5MK, ATP5PB, ATP5PD, ATP5PF, ATP5PO, ATP6V0B, ATP6V1D, ATP6V1E1, ATP6V1F, AURKAIP1, AZGP1, BAAT, BANF1, BBLN, BCAT1, BGN, BIRC5, BLVRB, BNIP3, BOLA3, BRK1, BSG, BTG2, BZW1, C19orf53, C1QA, C1QB, C1QTNF3, C1R, C1S, C1orf122, C2, C3, C4BPA, C4BPB, C5, C7, C8B, C8G, CACNA2D1, CACUL1, CACYBP, CALM1, CALM3, CAMK2N1, CAMTA1, CAPZA2, CAPZB, CAV1, CAVIN3, CBX3, CBX5, CCDC124, CCDC28B, CCDC34, CCDC85B, CCL16, CCNI, CCT5, CCT6A, CD24, CD320, CD63, CD74, CD81, CD9, CD99, CDC37, CDHR5, CDK16, CDK4, CDKN2A, CELA3A, CERS2, CES2, CFAP65, CFB, CFH, CFHR1, CFI, CFL1, CHCHD1, CHCHD10, CHGA, CHPT1, CKB, CLDN3, CLIC1, CLIC4, COA4, COA6, COL18A1, COL1A1, COPE, COPS9, COX20, COX6C, COX7A1, COX7A2, COX8A, CP, CPB2, CPS1, CSAG1, CSKMT, CSTB, CTAG2, CTSA, CTSC, CTSD, CYB5A, CYBA, CYC1, CYCS, CYP2A7, CYP2C9, CYP2D6, CYP2E1, CYP3A5, CYP8B1, DCAF7, DCXR, DDIT4, DDT, DDX21, DENND10, DEPP1, DHCR24, DHRS3, DNAJC8, DNMT1, DNPH1, DPH3, DRAP1, DUSP5, DYNC1H1, DYNC1I2, DYNLL1, EBP, ECHDC2, EFHD2, EFNA1, EIF1AX, EIF2S2, EIF4E2, EIF4EBP1, EIF4G2, EIF5, EIF5B, ELOC, ENO1, EPHX1, EXOSC4, F10, F12, F2, F5, FAAP20, FABP1, FABP3, FABP5, FAM162A, FAM174C, FBP1, FDPS, FGA, FGB, FGG, FGGY, FGL1, FIS1, FKBP1A, FKBP3, FMO5, FN1, FRZB, FTCD, FTH1, FTL, FXYD1, G6PD, GADD45A, GADD45GIP1, GAGE1, GAGE12H, GAGE2A, GAPDH, GATM, GC, GCA, GET3, GFUS, GJB1, GMPR, GNB1, GNG11, GNG5, GNS, GPATCH4, GPI, GPT, GPX2, GPX3, GPX7, GRB2, GRHPR, GRSF1, GSTA1, GSTM3, GTF3C6, GTSF1, GUK1, H1-2, H2AZ1, H2AZ2, H3-3A, H4C3, HAAO, HAGH, HDDC2, HDLBP, HES6, HGD, HJV, HLA-DPA1, HLA-DPB1, HLA-DRA, HLA-DRB1, HMGB1, HMGB2, HMGB3, HMGCS2, HMGN1, HMGN2, HMGN3, HNRNPA2B1, HNRNPA3, HNRNPM, HOMER3, HP, HPD, HPN, HPR, HPX, HRG, HSD17B6, HSF1, HSP90AA1, HSPA1A, HSPA1B, HSPE1, IDH2, IFI27, IFITM2, IFITM3, IFT25, IGFBP1, IGFBP2, IGFBP3, IGFBP4, IMP4, ING2, INSIG1, ITGB1BP1, ITGB8, ITIH1, ITIH2, ITIH3, JPT1, KHK, KNG1, KPNA2, KRT18, KRT19, KRTCAP2, LAGE3, LAMTOR1, LAMTOR5, LBP, LDHA, LEAP2, LGALS3, LGALS4, LMO4, LRG1, LSM3, LSM4, LSM7, LY6E, LY6K, MACROD2, MAD1L1, MAD2L2, MAL2, MAP1B, MAP4K4, MARCKSL1, MASP2, MAT1A, MATN2, MDK, MED10, MET, METTL5, MFGE8, MGAT4A, MGST1, MICOS10, MIF, MKKS, MLXIPL, MRFAP1, MRPL15, MRPL17, MRPL20, MRPL34, MRPL43, MRPL47, MRPS16, MRPS21, MRPS6, MRPS7, MST1, MT-ATP6, MT-CO1, MT-CO2, MT-CO3, MT-CYB, MT-ND3, MT-ND4, MT-ND4L, MT-ND5, MT-ND6, MT1E, MT2A, MYL6, MYL6B, MYLIP, MZT2A, NAAA, NAMPT, NAP1L1, NAPRT, NAXE, NDUFA11, NDUFA13, NDUFA3, NDUFA6, NDUFAF6, NDUFB11, NDUFB2, NDUFB3, NDUFB4, NDUFB7, NDUFB9, NDUFS5, NDUFS6, NEDD8, NELFE, NEURL1, NEUROD1, NHERF2, NOP56, NOSIP, NQO1, NR0B1, NR1I3, NRBF2, NUCB2, NUCLEOLIN, NUDC, OAZ1, OLFML3, ORM1, ORM2, P4HB, PABPC1, PABPC4, PAFAH1B3, PAGE1, PAGE2B, PAGE5, PAH, PALLD, PARK7, PARP1, PCBP4, PCK1, PCK2, PCSK6, PDCD4, PDCD5, PDHA1, PDIA3, PDXK, PEBP1, PERP, PFN1, PGA4, PGA5, PGAM1, PGRMC1, PHACTR3, PIGT, PIN1, PKIB, PKM, PLCXD2, PLEKHJ1, PLG, PLN, PNKD, POLR2E, POLR2F, POLR2L, POMP, PON1, PON2, PON3, POR, POU2AF2, PPDPF, PPIA, PPIF, PPP1CA, PPP1R16A, PPP1R1A, PRAP1, PRDX2, PRDX5, PRKAR1A, PRMT1, PRMT2, PROC, PRR13, PSAP, PSMB5, PSMD14, PSMF1, PSTPIP1, PTGES2, PTMA, PTP4A3, PTTG1, RAB2A, RALA, RALBP1, RAMP1, RAN, RANBP1, RARRES2, RBIS, RBM8A, RBMX, RBP1, RBP4, RBX1, REXO2, RGS2, RHOB, RHOBTB3, RNASE1, RNF114, RNF7, RNH1, RPL13A, RPL22, RPL27A, RPL28, RPL36, RPL37A, RPL38, RPLP2, RPS11, RPS12, RPS15, RPS19BP1, RPS2, RPS26, RPS28, RPS3, RPS3A, RPS9, RPSA, RRAGD, RSRC1, RTL8A, RTL8C, RWDD4, S100A11, S100A16, S100A4, S100A6, SAA1, SAA4, SCAND1, SCD, SCGN, SCP2, SDC1, SDHB, SDS, SEC14L2, SEL1L, SELENOP, SERBP1, SERP1, SERPINA1, SERPINA4, SERPINA6, SERPINC1, SERPIND1, SERPINF1, SERPING1, SF3B5, SFRP1, SH3BGRL3, SHC1, SLC22A7, SLC25A39, SLC25A4, SLC25A6, SLC27A5, SLC29A4, SLC2A1, SLC2A2, SLC67A1, SLIRP, SLPI, SMC4, SMIM14, SMS, SNRPB, SNRPD1, SNRPD2, SNRPE, SNRPF, SNRPN, SNU13, SOX4, SPATS2L, SPINK1, SPON2, SPTBN1, SRGN, SRM, SRRM1, SSB, SSU72, ST6GAL1, STAT1, STMN1, SUMO2, SVIP, SYPL1, TARS1, TAT, TCEAL9, TDG, TF, TFF3, TFPI, TFPI2, TFR2, TGFB1, TIMCC, TIMM13, TIMM44, TIMM8B, TIMMDC1, TIMP1, TIMP4, TKTL1, TLE5, TM4SF5, TMA7, TMEM123, TMEM14B, TMEM176A, TMEM176B, TMEM45B, TMEM74B, TMSB10, TMSB4X, TMT1A, TOMM22, TOMM40, TOMM7, TPI1, TPP1, TRAPPC1, TRAPPC3, TRIR, TSPAN8, TTC3, TUBA1B, TUBA1C, TUBA4A, TUBB, TUBB4B, TUSC2, TUSC3, TXNDC17, UBE2E3, UBE2J2, UBE2L3, UBL5, UFD1, UGT2B11, UGT2B15, UGT2B4, UGT2B7, UPP1, UQCC2, UQCC5, UQCR10, UQCR11, UQCRB, UQCRC1, UQCRFS1, UQCRH, USP18, VDAC2, VNN1, VNN2, VTN, WARS1, WIPI1, XRCC5, YBX1, YKT6, YWHAB, YWHAE, ZC3H15, ZG16, ZNF706
Column: SYB2-19-e70033-s001.xlsx-Table_S6-Table_S6_DEGs_between_high_and_low_coagulative_cells

Genes (143): AAMP, ACTB, AGR2, AP2S1, APRT, ARLN, ATF4, ATP1B3, ATP6V0B, AURKAIP1, BCAT1, BNIP3, BRK1, BZW1, C1QA, C1QB, C1orf122, CALM1, CAMTA1, CAPZB, CBX3, CCDC85B, CCNI, CD320, CD81, CFI, CFL1, CHGA, CLIC4, CTSC, CYP2C9, CYP3A5, DNAJC8, DUSP5, DYNLL1, EIF2S2, EIF5B, ELOC, ENO1, FABP3, FABP5, FKBP1A, FTL, G6PD, GAPDH, GMPR, GPX3, GRSF1, GTF3C6, HDDC2, HNRNPM, HOMER3, HSP90AA1, HSPA1B, HSPE1, IFITM2, IGFBP3, ING2, LMO4, LRG1, LY6E, MAD2L2, MARCKSL1, MED10, MLXIPL, MRFAP1, MRPL17, MRPL34, MRPS6, MT2A, NAMPT, NAP1L1, NDUFB3, NDUFS5, NEUROD1, NOP56, NR0B1, NRBF2, NUCLEOLIN, NUDC, OLFML3, PABPC4, PAGE1, PARK7, PERP, PFN1, PHACTR3, PKIB, PKM, POLR2E, POLR2L, POMP, PPIA, PRDX5, PSAP, PSMB5, RAMP1, RAN, RANBP1, RBP1, RBX1, RNH1, RRAGD, RTL8A, RWDD4, S100A11, S100A16, S100A6, SDHB, SERBP1, SERPINA1, SF3B5, SFRP1, SH3BGRL3, SMS, SNU13, SRGN, SRM, SSU72, TARS1, TFPI2, TGFB1, TIMP1, TIMP4, TKTL1, TMEM14B, TMSB4X, TOMM22, TPI1, TPP1, TRAPPC3, TRIR, TUSC3, TXNDC17, UBE2J2, UBE2L3, UPP1, UQCRFS1, UQCRH, VDAC2, VNN2, XRCC5, YBX1
Column: SYB2-19-e70033-s001.xlsx-Table_S7-Table_S7_Univariable_Cox_regression_analysis_in_TCGA_cohort

Genes (5): CHGA, FABP5, PAGE1, S100A11, TFPI2
Column: SYB2-19-e70033-s001.xlsx-Table_S9-Table_S9_Multivariate_Cox_regression_analysis_in_TCGA_cohort

Paper: PMC12358316
